Paper: PMC1884154
Gene lists read by software from the paper's tables and supplementary files (Rummagene). Names were converted to human gene symbols, whatever the organism studied; row order is not kept.

Column: 1477-7827-5-18.nxml--Regulated_gene_for_chemokines
Caption: group (Table 1). Of 77 genes profiled on the cDNA gene arrays, expression of **2**  Upregulated genes in glandular epithelial cells of eutopic endometrium: endometriosis compared with controlsCCR1, CCR3CCR1unknownCCR7CCR4CXCR2CXCR3CXCR5XCR1CX3CR1LigandCXCL1, CXCL5, CXCL8CCL27CXCL8CXCL12CXCL13CXCL16XCL1 XCL2leukotriene B4 (LTB4)
Genes (19): CCL18 CXCR4 CCL23 XCR1 CXCL10 CXCR6 CXCL13 XCL1 CCL21 CCL16 CXCL5 CCL22 CXCR2 CXCR5 XCL2 CXCL8 CCL15 CCL19 CCR10

Column: 1477-7827-5-18.nxml--Common_name
Genes (12): GPR55 CXCR6 TXNDC5 CXCL8 CXCR5 CCL23 LTB4R CXCL13 CXCL5 CXCR4 CCR10 XCL1

Column: 1477-7827-5-18.nxml--Associa-ted_with_receptors
Genes (12): CXCR3 CCR7 CXCL12 CCR1 CCL27 CXCL13 CXCR2 CCR4 CXCL8 CXCL16 CXCR5 XCR1
